Paper: PMC9244849
Gene lists read by software from the paper's tables and supplementary files (Rummagene). Names were converted to human gene symbols, whatever the organism studied; row order is not kept.

Column: v1.xml-Table_2-Gene_symbol
Genes (30): LAMB1 FSCN1 TMTC3 KRT19 PSMA3 ITGB4 BASP1 PLAU CAPRIN1 GSN F2RL1 SERPINB1 EXT2 PCDH1 LIF CNDP2 PYGB TUBB EGFR ITGA3 NSUN2 CBX3 PSMC6 ITGB1 ADAM17 VCL NUCB2 ACTN1 TIMP2 PLS3

Column: v1.xml-Table_4-Gene_symbol; v1.xml-Table_4-Ensembl_gene_ID
Genes (8): EPGN ADAM17 EREG AREG HBEGF TGFA EGF BTC
